Source: Rummagene, which extracts columns of genes from supplementary tables. Genes are given as human symbols even where the study used another organism, and not in the table's order.

Genes (28): SDHC PTEN TSC1 RAD51D POLE RAD51C SDHB TMEM127 POT1 SMAD4 SUFU TSC2 TGFBR2 STK11 POLD1 SDHD TP53 WT1 VHL PTCH1 TGFBR1 SMARCA4 RET SDHAF2 RB1 SMARCB1 SMAD3 SDHA
Column: 10038_2025_1389_MOESM4_ESM.pdf-1-PMS2

Genes (6): BRIP1 CDH1 APC BRCA1 ATM BRCA2
Column: 10038_2025_1389_MOESM5_ESM.pdf-0-Gene

Genes (5): NF2 RAD51C PTEN PALB2 NF1
Column: 10038_2025_1389_MOESM5_ESM.pdf-2-MSH6

Genes (5): SDHA RAD51D RB1 TP53 SDHB
Column: 10038_2025_1389_MOESM5_ESM.pdf-3-Unnamed_0

Paper: PMC12689426
